Source: Rummagene, which extracts columns of genes from supplementary tables. Genes are given as human symbols even where the study used another organism, and not in the table's order.

Genes (13): CD86, CD200, CD8A, CD27, CCR7, MPO, THY1, CTLA4, VCAM1, CD28, PDPN, PECAM1, CD19
Column: 41467_2025_61299_MOESM1_ESM.pdf-2-Cy3

Genes (12): SIGLEC1, CD38, PTPRC, TYRP1, SMARCA4, ITGAE, NT5E, CD274, FOXP3, SELL, CD4, KLRG1
Column: 41467_2025_61299_MOESM1_ESM.pdf-2-Cy5

Genes (16): CD19, CD4, CD27, SIGLEC1, PECAM1, PTPRC, CD200, MPO, SMARCA4, CD44, VCAM1, CCR7, CD28, CTLA4, CD38, ITGAE
Column: 41467_2025_61299_MOESM1_ESM.pdf-3-Antibody

Genes (510): C4A, CXCR6, CAMP, IFNAR2, VCAM1, CD40, IRF3, PLA2G2E, CD8A, GATA3, CCL5, ITGAL, IFNGR2, TBX21, IZUMO1R, NOD2, IL17F, UBE2L3, PTPN2, ICAM4, ITGB1, CLEC4E, CD6, CASP2, IFNAR1, CYBB, NOX1, CSF1, HFE, ETS1, TNFRSF9, CTSS, CCL11, CD81, TREM1, SOCS1, RIGI, CD46, MAPDA, C8A, PSMB11, IL15, TCF4, PDGFRB, IL1RAP, CEACAM1, MME, GZMB, CXCL12, ITLN1, IFIT2, TIRAP, IL2RG, S100A9, CTNNB1, POLR1G, IL7R, IL17RA, PSMC2, CD22, CR2, CD226, GPR183, SMAD3, AHR, CD5, TNFSF8, CRLF2, PRDM1, PIGQ, IL6, ATG16L1, CD79A, IL12RB1, CCR9, CASP1, PLAUR, ADGRE1, TCN1, MARCO, IRAK2, PTK2, TLR3, TNFRSF11A, BAX, LTB4R, KIT, CCL2, DEFB1, CTSG, CCR7, IL21R, IL1R2, FAS, IL1R1, CLU, CD28, NOTCH2, PPARG, IFNB1, IL2, C9, POU2F2, ICAM5, C1QB, C8G, CX3CR1, PECAM1, ENTPD1, ICAM1, IL4, SLAMF1, FCGR2B, IFNL2, SH2D1A, CD99, PRF1, C3, ITGA5, CDKN1A, IL2RA, KLRB1, IRGM, PAX5, IFNA2, HCST, IRAK1, CXCL3, TBK1, BCAP31, FCAMR, MR1, BLNK, IL17RE, PDCD1, IKBKE, JAK3, ICOSLG, CXCL11, VTN, PDCD1LG2, ABCF1, BST1, TRAF3, AIRE, TREM2, LILRA6, LEF1, PSMB10, CCR5, CD274, NFKBIZ, MUC1, IL7, IFITM1, FCER1A, IL22, GZMA, TGFB3, CD80, KLRD1, TOLLIP, ZEB1, CXCR3, SMAD5, C8B, PRIM1, KLRC3, IRF7, CD24, MAP4K1, NT5E, TRAF1, IKZF2, IL27RA, CCL7, SERPING1, C1S, SELE, CD86, NOX4, CD74, IL25, FN1, LAIR1, ITGAX, CXCR1, TFRC, ICAM2, IL33R, IL17B, SPN, IL12B, IL22RA2, CXCL10, BATF, S100A8, ILF3, IL18, TNFSF13B, TRAF6, SRC, PHLPP1, CSF1R, GFI1, C7, LITAF, CFI, IL4R, NFATC1, BTK, HIF1A, CCR8, CCL22, PTAFR, CD48, IL27, CD8B, CXCL13, JAK1, IKBKB, CRADD, TGFBI, CXCR4, FKBP5, TNFSF12, CUL9, LTF, IL12A, FRMPD4, CD83, TCF7, LCP2, MX1, TLR1, PTGER4, TNFSF10, ATM, CFH, CXCL9, CCR6, FCER1G, MSR1, CCL4, PLAU, CD69, CCL20, SOCS3, IL36R, TNFSF18, RELB, RAG1, CCR3, IL13RA1, STAT4, IFNA1, PPBP, RUNX1, PTPN6, IL1B, FASLG, PHLPP2, SIGIRR, PRKCD, ICOS, TNFSF14, NFKB1, PSMB5, MASP2, ITGAM, MAF, CCR4, SELL, ABCB10, LTB4R2, STAT3, IL23R, MAP4K2, IGF2R, MAPK1, DEFB114, CXCL1, IKZF1, TNF, IL19, IRAK4, TLR2, TLR5, NCAM1, TAL1, IFNG, CD3D, FOXP3, RUNX3, PDGFB, ZAP70, CD9, TLR4, IL1A, IL15RA, TSLP, IRF8, TP53, LILRB4, XBP1, XCL1, CCL3, CISH, MYD88, B2M, BCL3, TNFAIP3, CFB, BCL2, MS4A1, APP, IL2RB, CD34, LTA, CD19, IL18R1, ARHGDIB, TNFSF15, LIF, CIITA, CD53, LTB, BTLA, TLR9, MBP, CD244, KLRC2, IRF4, PDCD2, KIR3DL1, IL6R, IRAK3, IL23A, CCL25, NOX3, LY96, XCR1, NFATC3, PSMB7, IFI35, CCRL2, NFKBIA, CD7, TNFRSF17, IL5, SKI, IL10, C1QBP, EOMES, CD14, TAPBP, ITGB2, IKZF3, CD4, CSF3R, PTPRC, MASP1, STAT5B, LILRA5, PTPN22, TNFRSF4, IL9, RAE1, MBL2, TNFRSF13B, TAGAP, TNFSF11, C6, CD247, TRAF2, TGFB2, EBI3, IL13, STAT2, IRF1, CMKLR1, CD160, NOS2, BID, PML, IFIH1, DPP4, CDH5, TRAF4, MAPK11, CD44, CCL24, CD163, TNFAIP6, CCL26, CCR2, CD55, NFATC2, NCF4, IL10RA, CX3CL1, FCGR1A, PIGR, TGFBR2, ITGA4, HAMP, KLRC1, STAT5A, CD27, CD79B, AICDA, MAPKAPK2, PSMB9, CSF2, PLA2G2A, TIGIT, TNFRSF13C, BTNL2, CTSC, BATF3, CD109, RELA, HLX, TYK2, IL16, IL12RB2, NPC1, SLAMF7, IL6ST, CARD9, IL10RB, IL20, CD3E, FYN, CD36, ITGA6, KLRK1, CCL19, JAK2, C1QA, NOTCH1, LCK, IL21, CASP3, CCL8, CLEC5A, CXCR5, CASP8, BCL6, RORC, LY86, TNFRSF8, IL18RAP, MAPK14, IL33, IL3, CD164, IKZF4, TGFB1, CFD, FADD, NFIL3, LILRB3, ABL1, SELPLG, TAP1, SYK, TYROBP, TRAF5, FCGRT, ITGA2B, MAP4K4, CD40LG, TLR8, IL17RB, PSMD7, C2, STAT1, IRF5, CXCR2, GP1BB, STING1, IL17A, CD2, IFNGR1, CD82, PTGS2, ELP1, IL1RN, RAG2, TNFRSF1B, IKBKG, MIF, CEBPB, LTBR, KIR3DL2, NFKB2, CD96, TNFRSF14, STAT6, ZBTB7B, CFP, PTGDR2, CTLA4, CSF2RB, THY1, BST2, CCR10, TGFBR1, CHUK
Column: 41467_2025_61299_MOESM4_ESM.xlsx-Fig_6a-Unnamed_0; 41467_2025_61299_MOESM4_ESM.xlsx-Fig_6b-Unnamed_0

Paper: PMC12217393
